Source: Rummagene, which extracts columns of genes from supplementary tables. Genes are given as human symbols even where the study used another organism, and not in the table's order.

Genes (126): XAF1, PNPT1, OASL, IFIT3, IDO1, PLAAT4, SMTNL1, CASP1, BATF2, ISG15, HERC6, CCDC194, SAMHD1, TYMP, MX2, SLC15A3, PARP14, NLRC5, IFIH1, RASGRP3, APOL1, DHX58, SP110, STAT1, CIMAP1B, NT5C3A, DTX3L, TDRD7, UBA7, CMPK2, PLEKHA4, RIMS2, LMO2, LAMP3, IFITM1, REC8, IFI6, HDX, APOL2, RGS22, IFI35, IFI44, OAS1, CD274, TLR3, TRIM22, HERC5, IFITM3, RTP4, PLSCR1, MX1, MYD88, ADAR, ZBP1, GBP4, CR1L, PARP10, IFIT5, GBP1, SHFL, TMEM229B, SIDT1, TRIM34, PSMB9, TRANK1, APOL3, LAP3, EXOC3L1, GIMAP2, PLEKHG7, PATL2, PHF11, IFI27, RIGI, TAP2, IFIT2, STAT2, CEACAM1, RET, APOL6, DDX60, TRIM14, TLDC2, IL7, LGALS9, TRIM25, USP18, IL22RA1, TAP1, SAMD9, IL1RN, THEMIS2, EIF2AK2, RSAD2, OAS2, PDZD2, PPM1K, IFI16, BST2, PARP9, IRF9, OAS3, DDX60L, PIK3AP1, TNFSF10, IRF7, TRIM69, GMPR, TRIM21, IFIT1, IFI44L, ZNFX1, HSH2D, PARP12, HLA-F, RNF213, SAMD9L, SP100, UBE2L6, GBP5, DDO, PML, GBP3, ETV7, HELZ2, ISG20
Column: mbio.02623-23-s0006.xlsx-DEG_IFNL_vs_Media_RenLuc-Name

Genes (1032): FCGR2A, NKX3-1, ANO2, EFCAB6, LYSMD2, ANKRD45, GCNT1, GPR20, LHX9, TRIM5, FAR2, PDCD1LG2, HS3ST6, PTH1R, LAP3, IFNL1, APOL1, CX3CL1, PRR20G, UBE2QL1, PSMB9, HELZ2, RHEBL1, CMTR1, APOL3, PRKD2, ADAMTSL3, IL1RN, NOS2, APOBEC3F, CCDC194, ECM2, TMPRSS3, EML5, IFNL2, EXT1, TMEM229B, PAG1, PAK6, SPDEF, B3GNT7, GRIN2B, PTGIR, NXPH3, LAMA1, PERM1, GET1-SH3BGR, CHRM1, IL7, TGM1, CCDC85A, PSME1, CCDC200, RNF182, TMEM168, INTS6L, BCL2L13, CDH12, ABCC12, SERPINE1, TCF4, RASGRP3, CLIC5, ACVR1C, DMBT1, CD247, DDX60, PLA2G4B, CFH, ATP10D, SLC16A14, HLA-DPB1, TICAM1, SORBS1, KLHL30, GPR180, IL17REL, MYD88, PARP3, CXorf38, TENT5A, PCDHGA8, LAMP3, LPAR6, CMPK2, SLC26A2, TBX6, CADPS2, SAMHD1, CYRIA, PLEKHG7, STAT2, BCO1, ASCL2, EVI2A, PHACTR1, CTRL, RNF31, PI4K2B, ID3, PIK3AP1, GSDMD, AFAP1L2, ZBTB42, CD47, RSPO1, SV2A, INKA1, SMCHD1, IL12RB1, RET, GARIN1A, RERG, TMEM170B, LMO2, AGBL2, TACR1, NOD1, CRISPLD2, LRRC3, GPR141, IDO1, PHF11, RPH3A, TRIM2, FSTL4, LINGO1, REEP1, LYPD5, DRC1, LY6S, GLDN, GSDMC, LGALS9B, GNRHR, ACHE, CACNG6, DAPP1, PAX5, C2orf66, WHRN, GOLGA8F, MED25, TCAF2, TAPBP, SLCO2B1, CD68, PDZD2, CGAS, CD34, ASB2, SEPTIN4, LIFR, FRRS1, FAP, GCNT4, LMO1, SSTR2, MYCBP2, OVGP1, SIPA1L1, TRIM22, CMTM4, CNBD2, CPEB3, CLEC2B, TSPOAP1, CHSY3, ADGRA1, POM121L2, RGS22, OLFML1, CTSO, GPR162, OMD, PRIMA1, IGLON5, BTC, APOL2, GOLGA8N, CHMP5, BATF3, FLT3LG, TRIM38, HLA-DOB, BIRC3, APOBEC3A, RNF122, MDGA1, SEMA3G, SOCS1, IFI44L, SLC9A2, PTN, SAA1, RHBDF2, IFI6, GRAMD1C, SECTM1, APOL6, KLHDC7B, RIMS2, SORBS2, PCDHB1, MTURN, DLEC1, TLR3, PACSIN1, FAM135A, LFNG, PRICKLE4, DDO, ZPLD1, NOS1, SP110, ZNF365, NGFR, TAPBPL, CNTN2, ZNF804A, AKAP19, SLC5A1, RIPOR2, NACAD, TRIM6-TRIM34, PARP14, PLCXD3, RASD1, PIK3R3, FBXO6, SLC16A9, GMPR, GBP7, SEC16B, DMRTA1, RBCK1, CYP26A1, CLDN23, GBP3, TRIM69, TFEC, ANO3, RPS6KA5, HERC6, SULT2B1, MOV10, NT5C3A, HAND2, SCUBE2, DENND2D, NCOA7, HLA-F, KCNAB1, NT5DC2, IL18BP, KIRREL2, PREX1, KCNF1, HLF, CD40, TYMP, LRG1, CD274, DDX4, SLCO4C1, MYH7, ERAP1, STAT1, PLEKHN1, NFATC2, MST1R, PSORS1C1, TLE4, CHST4, KCNJ15, HLA-A, LHX6, MAFA, NMI, IL23A, TNFRSF10D, ZNFX1, WDR49, NPBWR1, ATF3, CD74, MMAA, MBOAT4, IRF4, KRT39, ZCCHC2, CACNG8, PPP1R14D, SYNDIG1, FRMD3, SLC8A2, PINLYP, JADE2, RNF128, LGALS9C, TMEM92, SPTA1, KMO, GLT8D2, ADAMTS6, VCAM1, SYT16, CREB5, SP140, GLRX, CRYBG1, DLL1, RRBP1, APOL4, CYP4B1, ZMYND15, AGAP1, MN1, TRMT9B, MT2A, GPATCH11, SCARA5, ELOVL3, CDSN, C4orf33, SHFL, NANOS1, ZMAT3, L2HGDH, ATPSCKMT, DKK3, NFKBIA, DIO3, UNC93A, PABIR3, RASGEF1B, PRKG2, PCDHA13, CMKLR2, INSYN2B, RP2, PML, HES2, RNF152, CXCL17, HLA-E, VASH2, IL6, VSIG10L, SLC6A9, MEF2C, SYT12, VIPR2, RUBCN, MTMR11, CHRNB1, CLVS2, GJC2, TSLP, HK2, ISG20, SERPINA3, UTP14C, SPTLC3, IFIT1B, TTLL6, C20orf141, MDK, MECOM, NFE2L3, HCAR3, BST2, H4C12, ADGRF4, INHBA, RIMS4, GUCY1A2, SERPINB9, TRIM14, ANKS4B, HYAL4, CAPN3, HRCT1, HSH2D, NEK10, CCL2, CACNB4, ACKR4, DSG4, BCAS1, PSD2, CSDC2, GRPR, FRMPD1, CFB, MICB, CIART, MOB3C, FGD2, ZFPM2, NUDCD1, CLTRN, ST8SIA4, VWA3B, JCHAIN, RSAD2, LNP1, PLPPR4, GPR68, RIGI, GOLGA8S, SMIM10L2B, CCDC160, TLDC2, DNPEP, TUBA8, DUOX2, SLFN12L, ABI3BP, ELOVL7, ATP10A, GPLD1, FYTTD1, C4orf54, MAP2, DISC1, OAS1, DENND5A, CYTH1, GOLGA8G, PLA2G4E, EIF2AK2, ADPRS, IFIT2, ADAR, LANCL3, CCL5, LIMA1, TMTC1, TREX1, PLXNA4, BAZ1A, HOXA7, LBP, CAVIN2, ETV6, NFASC, DNAH9, HLA-B, AKAP3, PSMB10, SERPING1, KCNB1, MLANA, PLXNC1, PPP1R3G, HOXC5, SMAD9, TNFSF8, APLN, CALHM6, TAF1L, IFITM3, UNC93B1, ANXA2R, DSP, RFPL2, AIM2, SLC2A12, PTK2B, GPAM, CDKL5, OTUD4, SIRPB2, POTEF, C6orf118, TMC1, SYT15, RTN1, SCIN, OASL, PCDHA9, CYTIP, NPR3, USP18, FXYD6, STS, ARMCX4, B3GALNT1, PLCL1, L3MBTL4, PRR16, SIGLEC1, PRDM1, ARID5A, CERK, RFPL1, POU3F1, C4A, C2, PARP10, SAMD9L, OAS3, FLI1, NAMPT, CDKN1C, PHOSPHO1, TRAF1, HLA-DRA, CD177, MX2, DUSP5, MPIG6B, SLC38A5, TRAFD1, NREP, GATA3, PIGR, KRT33B, HSPA6, C3AR1, IFI30, IFIT1, PXT1, BTN3A2, ICAM1, RNF19B, GBP4, GRIK5, PCDHA8, MFSD12, ERAP2, BBC3, UBA7, GRIP2, PCDHB3, SCARF1, MAN1A1, SIDT1, SLFN11, IRF6, FAM168B, PNPT1, HES7, ASPHD2, XAF1, TRPC6, PPM1K, PNPLA3, PAX2, CBR3, CSAG1, TEX15, SQOR, IFITM1, CNP, KCNRG, SPATS2L, PARP12, RBM43, GPR150, LRP2, BTN3A3, ARHGAP15, IRF9, IFI35, CORO7-PAM16, IFIH1, CFLAR, CASP1, CLSTN3, UBE2L6, DHX58, RAB42, ADAMTS14, ODC1, ADGRA3, NEURL1, ISG15, TRPV3, PPP1R14C, LTB, GPER1, AMPD3, C1QL1, LRP2BP, TLR2, WARS1, SSTR5, IFI44, PROX1, UGT3A2, ENDOD1, AIPL1, GBP1, EPHA7, TNIK, ADRA1B, PRDM16, HEXD, DCHS1, SLFN12, IL2RG, RCAN2, POU3F2, NLRC5, CCL22, TRIM34, CCNA1, NDNF, EXOC3L1, MYO18B, OAS2, KRT27, GNB4, NR1H4, CLEC7A, PSMB8, NOX1, ZG16B, GSC, OTOF, MEIOB, HMX1, EHD4, STARD4, ARB2A, HNF4G, GBP2, CIDEB, CASP7, TMEM106A, TBC1D3D, CYSLTR1, SPSB4, SAMD9, ANKFY1, ISM2, HLA-DPA1, TRIM25, USF1, ACVRL1, CCR1, MYZAP, CARD16, KCNK9, MB21D2, HEG1, HRNR, LIPG, SCEL, IL12A, KCNT2, LRCH2, CHRM3, PLAAT2, S100A1, PRKCG, CAMK1G, GPM6A, CASZ1, GAN, ETV7, IL4I1, PRRG4, FAM43B, TRIM56, KCNE4, NAP1L3, ZBP1, FAM171A1, RTP4, IFNL3, KRT6B, SLC22A11, TNFRSF1B, TRADD, FAM110D, KRTAP5-2, LONRF2, RELN, ARL14, ITGA4, OGFR, HAPLN3, PSME2, BTN3A1, AZI2, TNFSF14, IFI16, BLOC1S6, MMP13, FAM156B, TMEM62, PCDH7, PLAUR, CASP10, ARL14EPL, TTC39B, CD5L, XDH, JAK2, CDK18, MX1, FYB1, SLC4A8, CCL28, EFHB, ADAM28, ZNF618, PCP4L1, TRANK1, GPR37, TMEFF2, SLC25A28, FAM78A, NUPR1, VAT1L, ARRB1, DENND2A, CACNA2D3, ADGRF3, SAA2, NTNG2, GLI3, IQSEC3, TRIM26, PLAAT4, SAMD13, GUCA2B, PLSCR1, BCL2L14, RBMS2, KSR2, SPATA32, S1PR2, ZBTB8B, UBQLNL, RETNLB, KLK10, RNF213, EGLN3, CIITA, CFAP97D1, GNG2, XRN1, NRG4, STING1, PARP9, IGFLR1, TMT1A, OPTN, PATL2, TNFAIP3, RFTN1, FOXJ1, ASPA, CPED1, SLC12A7, CYP2J2, SNURF, ACSM5, GBP5, APOBEC3G, HCAR2, NRG2, SULF1, ID4, COL4A3, PRR15L, TP53TG3B, CA13, CATSPERG, STYK1, ZFYVE26, HOXD3, SMIM14, CHRNA1, RORB, MAPK8IP2, IL15RA, GREM2, HEPHL1, RNASEL, WDR86, MLKL, MYCL, LGALS9, AMPH, TEX19, CD38, C2orf15, DPYD, CALHM5, TNFSF13B, CBLN2, ANGPTL1, IFNL4, FPGT-TNNI3K, GRM1, HLA-C, DDX60L, FMR1, ST6GAL2, TSKU, NTF4, CIMIP5, FOXF1, RNF114, ACTN2, PITPNM3, PLEKHS1, RILP, HOXD9, ABCG4, CASP4, DOK7, TNFRSF14, KCTD14, CACNA1A, KCNH1, FBLN5, REC8, NECTIN4, IL17RE, ARHGEF6, HMOX1, CXCL16, OR2I1, TMC8, KIAA2012, TRIL, BATF2, SLC10A2, CTSS, TRPM1, PARP8, ZNF107, HERC5, FST, ARHGAP20, PCGF5, SLFN5, SELL, TAP2, IL22RA1, NFKB2, SOCS3, IRF2, C17orf67, IRF1, LGALS3BP, NAT8, GSDMB, SLC14A1, TGM2, TMEM215, IFITM2, TMEM140, HPCA, CBLN3, APPL2, ACE2, PLXNA2, OXTR, TAGAP, GRHL3, DPF3, ITGA2, TRIM31, H3C14, IFIT5, FBXO39, TCN2, IRF7, SLC16A4, P2RY2, BLZF1, NEFH, TSPAN18, CSF1, DTX3L, SLCO5A1, C4B, SCARB2, IRF8, SCO2, CYP2C19, EDNRA, ARRDC3, IGF2BP2, GAB3, CSAG3, SMARCA5, GATA6, CALCOCO2, GIMAP2, HLA-DRB1, NKX2-2, SKAP1, TNFSF10, ACY3, DAW1, ADGRE1, PRRT2, CIMAP1B, SMPD3, C11orf86, GTPBP1, PKDCC, EPSTI1, THEMIS2, COXFA4L3, IL20RA, POU2F3, PPP1R16B, N4BP1, KLF14, SLC15A3, FXYD3, ROR2, CLEC19A, WNT5A, TMEM63A, PDGFC, SP100, KCNJ6, CBLN1, CLDN14, IFI27, PLIN1, CDC42BPG, SPTBN5, BLNK, NAPA, INSYN2A, SIX1, RTN4RL1, NT5E, DUOXA1, PARP15, TAS2R31, APBB1IP, TDRD7, SP140L, CEACAM1, CPT1B, C1R, FOXS1, ANKRD63, RFLNB, NGF, LY6E, MARCHF3, PEAK3, HES4, SPAAR, UBD, ZNF296, DMD, SMTNL1, GIPR, CR1L, PLA1A, CNTN5, NFIX, MAK, HOXD4, CXCL11, B2M, CHN2, CCL25, PGGHG, IFIT3, HDX, GBP6, PELI2, FLG, ADORA1, ALDH1A2, CACNA1I, DCP1A, DUSP26, PDGFRL, CABP1, FFAR4, SOHLH2, MSX1, IL18R1, CAMK2A, GTPBP2, RUFY4, ERFL, CDH9, NOD2, ACSL5, MUC1, PDLIM1, UNC5CL, PLEKHA4, CDH3, DGLUCY, RICTOR, HOXB4, OTOGL, TRIM21, APBB2, GPR158, KIAA1217, PHACTR4, PCDH17, ENOX1, CLEC2D, C1S, FGG, GRINA, VSX1, SBK1, RAB39A, AGPAT5, TNIP3, TAP1, MAP3K14, CLDN3, MASTL, B4GALT6, TNFRSF11B, NUB1, APOBEC3D, RAB43, CXCL10, ADRB2
Column: mbio.02623-23-s0006.xlsx-DEG_IFNB_vs_Media_RenLuc-Name

Genes (895): C2orf66, RSAD2, IFITM1, IL24, STAT1, SERPINB9, FAM156B, SLC15A3, ADRB2, AIPL1, EGLN3, VSX1, STING1, GBP1, SLC12A7, PIK3AP1, TTC39B, TRAT1, KCNJ6, CTRL, ACHE, FOXJ1, XRN1, ANKRD45, CALHM5, TDRD7, MAK, BLNK, AIM2, LRRTM2, CDSN, NEK10, TAS2R30, PGGHG, SOCS1, ARL14, B2M, RILP, GPD1, RUFY4, GMPR, MT-ND4L, ADGRF4, INHBA, C16orf96, KRT39, IRF7, RIMS2, OTOGL, RRBP1, CHST4, OAS3, RGPD2, BIRC3, BLZF1, PARP9, ADAMTSL3, PRDM16, SLC8A2, PDZD2, TUBA8, NRN1L, BCL2L13, EML5, GUCA2B, FCGR2A, HLA-A, HES4, ANO3, SPMIP6, C3AR1, DDO, PCDH17, JAK2, TMPRSS3, DPF3, CXCL11, TRIM26, GARIN1A, NT5DC2, APOD, IFIT2, NPR3, B3GNT7, ATOH7, SYT16, LONRF2, CASP10, NRG4, DAPP1, FAR2, OMG, HLA-F, CRYBG1, PGM5, RNF213, KCNN2, NANOS1, TAGAP, GOLGA8S, MAP2, PACSIN1, GDPD1, STARD4, GLRX, MYCL, OASL, REC8, DKK3, HPCA, CD68, CEACAM1, TRIM55, SLFN5, S100A1, CAMK2A, DNPEP, AGER, PLA1A, STAT2, LTB4R, TRPV4, TRAF1, H2BC18, DDX60L, NFASC, H3C14, OR2I1, PLXNC1, CCDC194, SORBS2, SMIM14, TRANK1, TNFSF13B, CORO7-PAM16, IL7, APPL2, LHX9, PCDHGA8, CTSO, IRF6, KSR2, MT-ND4, CACNA1I, XAF1, CACNG6, ST8SIA4, MYBPC2, RORB, CHRD, TMEM106A, SLC16A4, FLI1, TNFSF14, FLG, ST6GAL2, WHRN, MT-ND1, HBA1, IFI16, LAP3, PAG1, TAP1, USP18, LINGO1, CBR3, WARS1, PARP3, CHRM3, TAPBPL, CYP2J2, PSD2, RAB44, SAPCD1, LIPG, GBP7, MT-CYB, BLOC1S6, H3C15, PRICKLE4, ENKUR, TMEM176B, TNFRSF14, MASTL, TGM1, GNRH2, COL4A3, IQSEC3, PCDH7, UGT3A2, PINLYP, IRF4, TNFRSF1B, MEIOB, KCNF1, GRIP2, CDK18, PTGIR, POTEF, TRIM25, ANO2, TYMP, FOXS1, SERPINE1, SYT12, CD74, HHIPL1, RIMS4, INSYN2B, TSPAN18, NFE2L3, RAB39A, SLC22A11, SMTNL1, GBP2, CLDN11, UBE2L6, BBC3, HK2, PABIR3, SLC16A14, LGALS9B, CIITA, MT2A, FAM135A, PRR20G, BCO1, APLN, ATP10D, RPH3A, IFITM2, GIMAP2, P2RY2, CFAP65, C3orf70, PSME2, ADGRA1, MOB3C, ROR2, MX1, NAMPT, JCHAIN, ADAMTS6, CD5L, TMEM170B, PDX1, CIMAP1B, PSMB8, RTP4, SAMD5, PRKD2, GATA6, ZMAT3, RFLNB, HLF, MYOM1, HDX, IDO1, SMPX, KLHL30, PPM1K, HMX1, LAMP3, TMEM229B, CFLAR, FBXO6, NFATC2, SLCO5A1, PILRA, IFI44, IFNL2, OLFML1, BAZ1A, C1R, HMX2, HERC6, VIPR2, HS3ST6, ADAMTS14, RNASE1, RET, APOL1, KCNT2, ITIH4, ZNF750, UBD, CLXN, PARP10, ACVR1C, CCDC188, INKA1, JADE2, AFAP1L2, ACVRL1, PARP8, LAG3, SLC28A3, LRP2BP, LPAR6, IGLON5, APOBEC3F, ZNF385B, DTX3L, CXCL16, SBK1, PLA2G4E, SYT15, HOXC5, IFITM3, CRISPLD2, BCAS1, GRIK5, SPATA4, PLEKHG7, WNT5A, CD34, KIAA2012, CYP21A2, VWA3B, PLPPR4, UNC93B1, GAB3, KLHDC7B, MECOM, DLEC1, TP53TG3, IFIT3, MLANA, MICB, IL15RA, GBP3, CFAP299, CSAG3, CCN4, MARCHF3, FRRS1, ARHGEF6, RAB43, TRIM31, IL23A, GRIN2B, EXOC3L1, KCNA3, SIGLEC1, RBCK1, CFB, CACNG8, UBA7, CSDC2, GNB4, HOXB4, TRAFD1, GSDMB, HAPLN3, APBB1IP, LAMA1, SIDT1, RBMS2, XKR9, NOG, IRF8, SP110, NTN5, RIMBP2, KLK10, PLEKHN1, PCDHB1, CYP2C19, CLIC5, ARB2A, ZBTB42, SP140, MYT1, MYD88, ZNF423, RAB42, GBP5, B3GALNT1, N4BP1, EPHA7, PCDHA13, IL6, ZNF804A, GRM1, CDKL5, IL1RN, HELZ2, PREX1, PDCD1LG2, DDX60, FBXO39, WDR49, ACSL5, HES7, SLAMF6, HEG1, UNC5CL, IFIT1B, ELOVL3, MAN1A1, IFI6, ZFPM2, RBP5, TRPC6, DLL4, TRIM14, PPP1R3G, SPATS2L, MSX1, PARP14, SPINK1, OAS1, BTC, KCNAB1, C6orf118, IFNL4, CLEC18A, PLCL1, APBB2, CBLN3, TSPOAP1, SP100, ADRA1B, ZBTB8B, PSMB9, ACE2, DENND5A, ABCG4, CLEC2D, ADH4, CASP1, TNIK, IRF2, IFIH1, CYTH1, ANKRD30A, LAYN, NUDCD1, NUB1, PLCXD3, DLL1, TMEM92, PHF11, CHN2, IFNL1, NEURL1, IL4I1, ANGPTL1, CASP7, SPDYE2B, ZFYVE26, CX3CL1, KCNRG, TMEM215, THEMIS2, LRG1, TRIM6-TRIM34, AGBL2, PRKCG, PATL2, LDHAL6A, L2HGDH, TREX1, SERPIND1, SLC6A9, POU3F2, SAA2, SSTR5, DUOX2, LGALS9, GLDN, ZPLD1, IL18R1, MLKL, RASD1, DAW1, INTS6L, KLF14, NMI, CMTR1, ODC1, AKAP3, SYT6, EPSTI1, LY6E, HYAL4, IFIT1, CCL22, LRCH2, CLEC19A, CHSY3, CLDN14, PKDCC, TNFAIP3, FAP, C2, LHX6, NEFH, TFEC, ITGAL, ID4, FAM171A1, PLXNA4, CD38, UBQLNL, ASPHD2, CYP26A1, PHACTR4, CDH12, SULT2B1, HCAR2, TEX15, SLC16A9, HLA-DRB1, DPYS, LMO1, CGB5, KCNB1, PAX2, BATF2, SIRPB2, RNF122, TLR3, MTURN, CA13, APOL6, ICAM1, APOL4, SCIN, HLA-B, SPDEF, TNFSF10, NPIPA7, NGFR, MFSD12, ADORA1, C4orf33, CLSTN3, EDNRA, MB21D2, OAS2, CCDC200, DUOXA1, TMC8, CALHM6, C17orf67, TGM2, CFAP73, PDE6B, DOK6, CD274, GPBAR1, C1S, ASCL2, RERG, ULBP1, FXYD3, BTN3A3, FAM43B, CLEC2B, ATF3, LRP2, ZBP1, LRRC4, CACNG5, ARL14EPL, CLEC7A, GRAMD1C, COXFA4L3, SLFN12L, BTN3A1, ELOVL7, RGCC, NOD2, RASGRP3, SAMD9, MUC5AC, RNF19B, SAA1, HEXD, PLAAT2, FYTTD1, KCTD14, XIRP1, LYPD5, MEP1B, PAX5, FRY, PML, DHX58, GLT8D2, APOL2, MUC19, PDGFRL, KMO, RNF114, RFTN1, GBP6, SERPING1, TRIL, CMKLR2, CXCL10, TRIM5, CTSS, HRNR, PTK2B, ARHGEF38, ENOX1, ADGRE1, CAPN3, ADPRS, SECTM1, RFPL1, SLCO4C1, CNTN2, BTN3A2, FOXF1, GPM6A, IL20RA, NOS2, SLFN12, PLEKHA4, TLDC2, SPTBN5, ATP10A, FGD2, NFIX, OPTN, CYP27C1, NTF4, HSH2D, CLVS2, GPATCH11, APOBEC3A, RAB7B, MTMR11, IL22RA1, LYSMD2, GBP4, TRIM38, SMPD3, TSLP, MT-ATP8, NT5C3A, NOD1, IL12RB1, LIFR, APOBEC3G, FHIP1A, LGALS9C, SLC2A12, IGFLR1, ARHGAP15, SLC5A1, MAMDC4, TRMT9B, PLAAT4, IFI44L, KCNH1, N4BP2L1, MEF2C, CREB5, IFNL3, GPR68, ACY3, RPS6KA5, HOXD4, C11orf86, OTOF, XDH, TMPRSS6, IRF1, SCEL, IFIT5, NFKBIA, SYNDIG1, HERC5, PRRT2, SKAP1, PLEKHS1, IFI35, REEP1, CCL5, ZNFX1, LTB4R2, PNPT1, GPR37, APOL3, CSAG1, SORBS1, TAPBP, S1PR5, PLAUR, MN1, FBXL8, CHRNA1, HES2, SAMHD1, CPT1B, WDR86, RFPL2, SLC38A5, NR1H4, HLA-DRA, RIPOR2, MAPK8IP2, CIDEB, GREM2, PI4K2B, CCL2, ERAP2, KCNK9, STEAP4, SAMD13, LANCL3, C4orf54, SQOR, NTNG2, ADAM28, IFI30, POU2F3, OXTR, ZNF365, APOBEC3D, SLC26A2, BST2, PPP1R14C, PRDM1, CD40, IL12A, FYB1, ARHGAP20, PITPNM3, TBC1D3B, HLA-E, DENND2D, TRIM22, CR1L, FST, PCDHGB2, DOK7, CYRIA, GNG2, SCARF1, TMEM168, AMPH, PARP12, LMO2, ZNF296, GRHL3, SHFL, HSF4, GABRE, LTB, ANO9, SSTR2, HCAR3, TRIM69, KIAA1217, CACNA1A, TCAF2, PHACTR1, TRIM2, MMP23B, FFAR4, SLC14A1, TRIM21, MATCAP1, ACTN2, RHEBL1, GATA3, RGS22, LIMS3, MMP13, PXT1, IFI27, CCDC185, CYSLTR1, FXYD6, DUSP5, CD247, GLI3, DISC1, GOLGA8G, MOV10, PLIN1, NPBWR1, ANKS4B, SEMA3G, TTLL6, UTP14C, CFTR, SLC10A2, PSMB10, MAP3K14, GCNT4, GTPBP1, EVI2B, FGG, CDH9, CARD16, SIX3, HLA-C, BATF3, SLC25A28, CERK, RETNLB, PLSCR1, PCDHGA4, SAMD9L, S1PR2, DIO3, RCAN2, MT-ATP6, PNPLA3, L3MBTL4, CMPK2, GUCY1A2, MYZAP, CBLN2, VCAM1, KCNE4, FRMD3, ETV7, PRRG4, SERPINB12, ATPSCKMT, ALDH1A2, C17orf78, CNBD2, CMTM4, CLDN23, RUBCN, C20orf141, NKX2-2, FLT3LG, KRT6B, SELL, CCL25, UNC93A, ZAR1L, TMTC1, SEC16B, ACKR4, CNP, IL18BP, OGFR, UTS2R, BCL2L14, CASP4, SRGAP3, ERICH3, IL17RE, PRSS35, SULF1, C4B, PARP15, NLRC5, HLA-DOB, TMEM63A, NAT8, CIMIP5, RIGI, CSF1, ISG15, SPTA1, TMEM62, HLA-DPA1, NREP, CCL28, ENDOD1, DRC1, MUC1, PIGR, CD177, TAP2, CCR1, MYH7, SP140L, INSYN2A, GRPR, ASB2, C4A, CLTRN, ISG20, ZMYND15, LRRC3, NCOA7, EHD4, MDK, GSDMD, SEPTIN4, MX2, HOXD3, CDC42BPG
Column: mbio.02623-23-s0006.xlsx-DEG_IFNL_vs_IFNB_RenLuc-Name

Genes (1779): SLITRK6, ARHGEF6, CCDC92B, ITIH6, TGIF2, PDZD4, LMO2, FA2H, NDRG2, GRPR, SLPI, CACNA1B, CPA4, ECEL1, SNCB, GRHL2, SEMA4G, SNAP91, COXFA4L3, TMEM200A, PRDM1, RASD1, ARHGEF38, STAT2, NEK10, ABCA4, ERAP2, FOXC2, RSPO3, RND1, ELOVL3, CXCL3, PML, LY6G5C, EXPH5, AFF2, CIDEC, THEMIS2, PODN, SLC1A7, SSTR2, BCO2, TNNC1, MN1, PRG4, PLPPR4, TTC9, PLCL1, PTPRG, SLC2A1, FABP6, ZNF738, DCHS1, XAF1, ST8SIA6, TXNIP, NCKAP5, TNFRSF1B, SLC15A1, C4B, CIMIP2A, SEPTIN4, LIPC, PDE3B, PRODH2, BPIFB1, KCNIP3, TRPV4, HERC5, PRKAR2B, UGT1A1, NUB1, HOXA3, PTCHD4, WHRN, ZNF85, CTSV, FGA, OCA2, MGAM2, AFP, PCDHA3, CD1D, PNMA3, SLC6A20, RPS6KL1, DLX4, RIGI, TMSB15C, SCEL, ADAMTS12, ZNF724, RUNX3, ITGA4, RFPL2, SYT3, MALT1, QRFPR, PARP12, ANO4, ACKR4, DENND1C, CA9, PTHLH, MARCHF4, LHX9, DLGAP3, SLC12A8, IDO2, AQP3, COL9A2, IL7, MYOM1, P2RY2, MCOLN2, SPDYE8, CRTAC1, C2orf66, TRIL, PPM1K, NFKBIA, ISL1, COL4A6, POU3F2, TMT1A, GIPR, AKAP6, HR, MAP2, JPH2, LY6D, ANKRD30A, ZMAT4, CCDC181, LRATD1, CST1, ADGRA2, NAT8, GAL, BMPER, KIF5A, C4orf33, MSI1, CEACAM1, PRICKLE4, CCNA1, CXXC4, CERK, DOC2B, GRAMD1C, NID2, INSYN2A, XYLT1, TMEM154, RAC2, TAT, SERPINB4, SULT2B1, RIPOR2, EMID1, CLDN23, RNASE4, HLA-E, TTC6, RAB6B, DCAF12L2, CYP2J2, IGFN1, FAM107A, SOWAHB, IFNL2, C2, PLEKHD1, FBXO2, CCDC194, GALNT13, CEMIP, RPRML, CSAG1, NPNT, ZNF804A, ADGRV1, CYP24A1, SLC27A3, TMEM178B, RGS22, SLC6A12, GSTA1, ZNF365, PCDHB8, SERPINB7, C3AR1, NFASC, HCN4, RASSF10, RHOB, ZNF618, UBE2L6, TRPC6, HNF4A, PTPRB, TXLNB, SELENBP1, PLXNA2, ENTREP2, MPIG6B, CPT1A, CHRDL2, KMO, SLC15A3, MYL9, VAMP8, ACP5, MAPK4, KRT17, F7, APOBEC3F, COL6A2, ODC1, RET, LDLRAD4, HCAR3, PHEX, CA2, BTN3A1, CRLF1, PDE5A, APLN, LYPD1, CLTRN, GJC3, APOL2, MMP16, CD36, KNG1, PKP2, LGI2, ANXA10, HLA-C, UGT1A7, CCN5, CADPS2, PCK1, EPAS1, MYOCD, TINAGL1, ENKUR, RTL8B, IRF2BPL, APBB1IP, UGT2B15, IGFBP2, RAB9B, ASS1, NREP, ACVRL1, RBPMS2, CHRNB4, SNTB1, GBP7, GBP5, CACNA1A, IL15RA, IRF1, IFITM1, ZFP36L1, SYT9, EHD4, CD74, AOX1, CALHM3, ATP8B1, KLHL35, SGK2, PRRX2, SAMD5, NRG2, CBLN3, CAPN3, SLC25A27, CYRIA, RASL10B, ITM2A, MYO15B, ZDHHC22, NKAIN3, NEFH, MANSC4, NTRK2, KCNK3, ZMYND15, MYPN, YBX2, CNTN1, RDH16, WNT4, BTN3A3, MMP9, RAET1L, SHOX2, PRKD2, EXOC3L1, SRGAP3, IDO1, PRRG4, NRN1, SLITRK2, TOX2, PPP1R16B, TRANK1, HHIPL1, CLEC7A, FLT1, SPTA1, ARVCF, FANK1, SPTLC3, ADAMTSL1, IL34, HOOK1, CX3CR1, CHST4, PSMB9, TP53BP1, HTR1B, CDK14, ELL2, ZBTB8B, C1orf21, CIART, ADAM23, TRPA1, GCOM1, CABP1, SERPINB3, PREX1, SSX4, NPR3, NECTIN4, THBD, SEC16B, IL33, LRRC36, ABCA1, FER1L6, ENPP3, GRM4, GALNT1, AMOT, VTN, MYZAP, AIPL1, KCNJ18, CD5L, PCDHGA1, SBK1, RAB43, ANXA8L1, CYP7B1, KLHDC8A, MUCL3, IL4I1, PAX2, ZNF28, MYBPC3, GJB4, FOXL1, SHC3, GOLGA8S, ENPP4, UGT1A10, WARS1, CXCL11, CYP2C19, ZNF177, CCDC188, PCDH18, KCNK5, OR51E1, CCDC68, NOVA2, LRCH2, DNAH11, HS3ST1, LAMA1, BCHE, PCDHB6, DNAJC22, CADM3, REPS2, COL4A3, TLR3, TMEM229B, FOXA1, GUCY1A2, GRIP2, SNCA, FGF1, ARX, CFTR, PRSS22, AASS, CCL5, ADGRE1, RAP1GAP2, NT5C3A, RADX, EDNRA, CPEB1, SPINT1, DRAM1, HNMT, KCTD14, TSPAN8, FAS, RBP4, MLNR, EPO, ZNF44, TBC1D30, SOCS1, MUC2, SARDH, TNS4, SH3RF3, CX3CL1, STC1, GRID2, PHF21B, NKX2-2, COL22A1, PRSS12, GPR68, HOXD11, AGMO, CR1L, TPK1, IGFBP1, SP140, RHEBL1, GSDMB, PLAG1, TRIM34, ST8SIA1, C8orf48, ARHGEF5, AMPH, BHLHA15, TMEM171, TM4SF4, NLGN4X, GCNT1, SLC22A17, C4A, SMPDL3B, GNB3, EVA1A, UGT1A4, KIAA1549L, CNGB1, GOLGA8G, MUC17, TAL2, GIPC3, REEP2, TC2N, SOX21, NANOS1, ARG2, GFY, DOK7, NPY1R, APOL6, NEXMIF, IL12A, RORB, IL18BP, TRAFD1, PLCD4, FGL2, IGSF11, BST2, ZNF91, TMEM239, AQP6, ARSJ, LRRN4, HAAO, ZNF136, TTPA, HTR3A, N4BP2L1, MB21D2, DOK4, EDN2, OLFML1, SYTL5, SMIM31, CSDC2, MAGEC1, OVOL2, PCBP3, MROH2A, CYP26B1, CDH19, CDH17, PRDM12, AGR3, CARD16, ADGRG1, PROX1, CHST13, VWA3B, SHFL, CDH2, HCAR2, ANKS1B, DHRS9, FAM131B, TLR2, RAPGEF4, FHL1, PDZD7, ODAD2, CENPVL3, NACAD, TACR1, SLC1A1, FBXO39, AGBL2, PTPRE, BMP2, NTRK1, RNF150, BATF3, IFIT1, CCDC69, PRR5, UPK1A, CT45A5, DRC1, ATP9B, MAOB, KRT4, CCN4, TMEM169, ADAMTSL3, CXCL8, PDE3A, TM4SF5, CXCL10, FLG2, LYNX1-SLURP2, RAB39B, SECTM1, OBSCN, GCHFR, LRRC32, MYO18B, ZNF808, GJB3, TAP1, AKAP3, SH3BGRL2, KCNJ12, STARD13, CCRL2, POU2F3, CHSY3, LRRC74B, UBD, NR1H4, DAW1, CD180, CEACAM7, GPM6A, BCL2, CCL22, SPDYE2B, ALOX15, CSMD3, KCNA3, IRS4, KCNQ3, TENM4, NPY5R, HPGD, DUSP8, CASP10, PLIN2, ANO2, IFI30, ROBO3, VSIG1, CAPN13, ATP2B3, GJB1, KRT222, DLC1, HOXD9, PABPC4L, LIMCH1, APOD, UGT1A6, PTAFR, PRR5-ARHGAP8, ENPEP, DTX1, CYP4F12, RNF128, PCDHGA5, MPZ, PRUNE2, SLC8A1, KIF7, HOXD10, RYR2, CMPK2, KRTAP3-1, TDRD7, SLC43A1, TNS1, TMSB15B, NOX1, ZNF726, LRIG1, SYTL3, UGT2B10, SLIT2, SLC28A1, CYS1, MRC2, RARB, PSD3, ANO9, TRIM38, RASGEF1C, ACY3, RAPGEF5, ZNF426, ZNF711, HGD, GABRQ, MDGA2, GCNT4, RGS7, SLC44A5, LPCAT2, DUX4, CRACDL, INHBA, XRN1, SPN, FGG, FOXL2, SLC6A17, RP1L1, ITLN1, IL10RA, RTP4, FAM43B, HLA-F, NR3C2, DMD, LANCL3, NCR3LG1, GADD45G, RAB3C, TMEM61, DTNA, ABCB11, CA11, PTER, CSF2, RGPD1, ZNF443, LINGO1, METRNL, SPP1, FAM153A, C1orf105, CORO2A, HMCN2, CTSS, PARP10, RELN, CALHM6, FST, HBQ1, IL1RAPL1, BDKRB2, AQP7, CDH6, APPL2, TRAF1, KLRG2, MAMLD1, CIMAP1B, FSTL3, SH3RF2, GLDN, NOD2, IL17RE, SLC5A1, DACT1, ANKDD1A, EPS8L3, GPX3, ZNF813, SELL, ROR2, KLHL30, GAL3ST1, RNF213, RGS2, APOBEC3H, S1PR2, MACROH2A2, HRK, PTPRD, GAPDHS, APLNR, GATA5, VASN, CD68, FLRT2, HAS2, LOXL4, GABRP, EGFL8, UGT3A2, TSPOAP1, PRR36, TOX3, HPD, IQSEC3, FAT2, LCP2, EMILIN3, SLC17A3, QPRT, IFNL3, ADAMTS3, SYT5, AHSG, LYPD5, GRIK2, ACTA2, SEMA3B, FILIP1, ARMCX2, ADGRF1, SH3TC2, RASA4B, SERPINB11, ZDBF2, RPH3A, PCDHGA4, HCN1, EFEMP1, TRPS1, CACNA2D2, EDIL3, PCDHB1, TP53INP2, EN1, SLC28A2, NGF, KRT23, PAQR7, ANKRD29, PTPRQ, C6orf52, ATP10A, SHC4, ATP1A3, ARID5B, GATA6, GNAL, FBLN2, SLC22A3, WDR86, UNC5CL, CREB3L1, EHD3, MYRF, LHFPL4, TEX15, TRIM55, LIN7A, PEG10, KLF14, MEGF11, DLL1, B3GNT3, ZNF468, CHST6, FAM167A, CACNA2D3, PCDH10, IFIT3, NPR1, CRISP3, GUCA2A, LOX, LAMC3, ETV7, TACR3, ARSI, HABP2, SYT6, HLA-B, KRT20, DMKN, TSPAN7, SAMD9, BMP7, BNC1, BTC, SUCLG2, ZNF691, SCN5A, PCDHGA12, SDK2, PTPRR, CHML, IRF7, TNK1, PRKD1, SPOCK1, ZNF256, NSG1, GPR65, SYBU, CREG2, PIP, SALL1, KIF5C, MGMT, SLC7A7, LPAR3, EEPD1, EMB, NHERF2, CPS1, CAPN8, SLC52A3, BARX1, KCNS3, SAMD9L, INSL4, CXCL1, NOTUM, HTR6, RNF114, RAB39A, KRTAP5-2, SLFN12L, PDE11A, UBA7, JCAD, PON1, TJP2, HNF1A, ZFP92, MMP2, PPP1R36, FGFRL1, LAMA4, USH1C, TNFSF10, MYORG, NKD1, PCSK9, TIPE3, SMCO2, CA8, ADPRH, RASGRP2, IL22RA1, TRIM2, GDA, FAM110B, CSAG3, SMOC1, MAGEA11, ARHGEF35, MYH14, MAP3K14, PI3, NCOA7, PTPRN2, CTSH, NRG4, VTCN1, SMTN, FAM135A, GSTA2, RUFY4, OLFM2, ST18, IFI6, SHH, IFNL1, OAF, DLL4, S1PR3, F5, MMP13, PAM, SLC9A9, EYS, XKR5, FBXO27, TRIM10, STEAP4, FGF12, LYL1, ADORA1, SLCO5A1, BIRC3, COL5A3, SOX6, SYT15, PLXNC1, GJB2, SLC14A1, RHOH, CLEC4E, SEMA7A, NTNG2, PRSS35, RTN4RL2, SPX, SLC16A3, FAM43A, GALNTL6, KIRREL2, HVCN1, PRKCQ, SLC17A4, LRRN2, ACO1, FAM50B, PRR4, JCHAIN, ANXA13, CNR1, ENO4, RGPD2, SDC2, CAPG, KCNK9, GALNT9, LMO1, LTB, PRLR, VDR, MAPK10, TMEM59L, ADAM22, SLC6A16, AGFG2, ADGRL3, TLR5, SOX2, OLFML2A, RHOBTB1, FOSB, ACSS3, LARGE2, NMI, IL17RB, KCNJ5, ADAMTS14, SLC24A4, RNF152, GRIN2B, ANKS4B, CCDC180, SPATA17, BAAT, KCNJ15, NPL, KIF25, IL17RD, HDAC9, ADGRE2, IQGAP2, EBF1, TOX, MYD88, MT3, DKK3, PRDM13, PITPNM3, C1QTNF12, CALHM5, LAP3, LY6S, NEURL3, ST6GALNAC1, GPNMB, CNTN2, S1PR1, RIMS4, DCLK1, ABLIM1, ASPHD2, CACNG5, CFAP91, BNC2, LPAR5, ADRA2A, ZFPM2, SESN3, SEZ6L2, HYAL1, HYI, P2RX6, CCDC146, KRTAP1-5, CES1, SORCS2, PLPPR3, RAET1E, PTPRH, SIGLEC15, PYCARD, IGFBP3, KRT6A, PCDHGC4, ASB4, C1QL3, LAYN, SP140L, AGR2, HS3ST3A1, KANK4, OPTN, MGARP, BDKRB1, CEACAM16, DSEL, ARHGEF33, NKAIN1, MAOA, DAND5, MERTK, DDIT4L, L1CAM, HHLA2, ADARB1, FOXG1, KCNE1, SLC6A9, HGF, MMP28, MYT1, SLC1A3, SSTR5, ZNF850, RNF122, IGFLR1, CCDC3, KIF12, LRG1, CAPN14, TMOD2, STK32A, FZD7, SALL2, PPARG, MFSD2A, C2CD4C, CDH1, SLC7A2, PCDHGB5, ENAM, ARHGAP8, RIMS2, ROS1, CMKLR2, NAMPT, IRF4, CACNA1D, P2RX3, IL7R, DERL3, TMEM139, SLC6A14, TENT5C, CYP27C1, MGAM, RBM11, NIPAL1, LBH, PSMB8, CTRL, NTS, FGF5, SPA17, ZNF836, RGMB, ZNF385B, PADI2, HHIP, PCDHA13, PRR29, CFAP90, ALPL, ISG15, CD22, ZBTB7C, NPTX1, CRYBG1, SYT11, CLTCL1, KIAA2012, ZNF816, TNFSF13B, SLAMF9, IL1B, ASPHD1, APOL1, TMTC1, VNN1, ATRNL1, SYK, ICAM5, ZNF488, CD38, BCL2L13, CIMIP5, SSPN, NEFM, SPDYE13, ATP1A2, UBQLNL, NXPH3, UGT1A5, TRIM22, AIF1L, FLNC, DRD2, ATP10D, SLC44A4, SNAP25, HSH2D, ESRRB, SLC51B, CAMK1G, TMEM215, NR5A2, ALX1, FYB1, RNF144B, ZNF799, CPN1, KCNC3, TM4SF1, PLAAT2, CD34, VASH2, HES7, RUBCN, VAX1, TTR, AP3B2, KLHL4, SAMHD1, IFIH1, TMEM145, TUSC1, IFI35, GSN, PTGER2, UGT1A9, ST8SIA4, MTNR1A, VIPR2, CYP3A7-CYP3A51P, PLEKHG4B, DNAH9, FAM184A, INTS6L, MAF, PAK3, OAS2, KCNN1, SCG5, ISM2, SFTPD, ADAMTS8, IRF8, ENTPD2, PCDHGB7, APOL4, ID4, MFSD2B, GPR37, ADGRD2, SEC14L5, SPOCD1, CFAP251, LUM, DNAAF11, REM2, DMRTA1, AP1S3, CXCL5, UGT1A3, EVI2B, NLRC5, RIC3, CRYM, NR4A3, PRODH, LGALS9, SUGCT, MAK, KCNN2, CDH4, NOS2, CDH5, EVX1, KRTAP5-1, DDX60L, MAGEA2, SLC4A4, TNFRSF19, SMIM43, TMEM255A, DSCAML1, RAB3B, IGDCC4, AK4, ADGRA1, CAMK2B, RNF19B, TLX2, HLX, RBP1, C1QTNF2, CYP27A1, ANXA6, MYH7, MMP3, GATA2, PDGFRB, TCTA, REN, SLC6A15, APOH, SHISA3, ANPEP, TRABD2B, COL13A1, STON2, SARM1, RIPPLY3, PAGE1, CXCL2, RARRES1, RIMBP2, BIK, TCF21, CLDN14, TNFAIP6, B4GALNT3, ANK2, PAX7, POTEM, KIAA1217, MYRIP, CPVL, PALM2AKAP2, CEACAM3, BEAN1, ZMAT1, KCNQ5, ADAM11, GPCPD1, DNAJC5B, NLRP3, APOC1, HRH2, SEMA3D, CACNA1H, TGFA, ZNF630, S100P, IGF2, GPAT3, TRPM6, MAPK8IP2, PDE1C, BTG4, NLRP1, RAB38, THRB, IL18R1, FOXL2NB, TP73, JAM3, PRR20G, FNDC1, PIK3AP1, RASSF6, ARHGAP44, F2, ONECUT1, COBL, GLI3, EFHD1, CBLN2, NKX6-1, CRISPLD1, ARAP2, HOXA2, RHBDL2, C12orf75, RASGRF2, SHROOM2, IL11, GPR162, EDAR, FGFR2, CHD5, SIX1, NRG1, FFAR4, TAP2, C10orf67, F13B, TMC8, IGFL2, CHN2, RIMS3, THY1, RSPH14, CDH9, RINL, MAP3K8, TNFSF12-TNFSF13, ABCC11, ADRB2, LYSMD2, ABCD1, IL23A, UNC5A, P3H2, SAA1, AKAP5, CCDC160, AKR1C1, GSC, FZD8, FOXF1, PXDN, FXYD6-FXYD2, HELZ2, LGALS4, BCL2L14, FAM110C, PF4, VEPH1, GBP1, RAET1G, CYTIP, CLDN2, PCDHB15, ITGA2B, ISG20, PRKAG2, ZNF700, CDX2, GKN2, SEPTIN6, RTN1, FNDC11, SEMA3G, SLC38A5, FRMPD4, GBP4, SMTNL1, PAX5, SVEP1, PDZD2, C10orf90, CD274, RAB37, CNIH3, SERPINA5, PRSS3, RAB17, IFIT1B, CRISPLD2, PPBP, MUC5B, MX1, ADRA1D, FAM156B, KCNJ16, NOSTRIN, OASL, APOL3, SOX8, CALHM2, FSTL5, ERMN, SERPING1, C6orf132, GNB4, RHBDL3, PSMB10, FGL1, ELMO1, MGAT3, DUSP5, ANKRD7, CRB3, RASA4, S1PR5, TRIM9, ACTN2, SIRPB2, LIPG, FLT3LG, CFB, MARK1, RHBDF2, AK8, PCDHGB4, C2CD4A, TRIM15, DMBT1, CDKL5, FAAH, RNF125, GFRA1, TCN1, BATF2, UPK1B, ACHE, C9orf152, CDK18, CATSPERZ, CDC42BPG, CST2, MLANA, MUC5AC, GUCA2B, TMEM45B, SIDT1, C3orf80, NXNL2, MARCHF3, ACE2, DIXDC1, CFAP206, ESPNL, AKR1C4, GDF15, SLC2A3, APOBEC3D, TNFRSF14, EFNB2, ZNF860, SH3BP1, C4orf36, NRXN2, PARP8, CRYAB, FXYD6, OLFML3, SPTBN5, TM4SF20, GRHL3, AZIN2, C1orf116, SYT14, BMP6, PTK7, CTNNA2, DUSP15, FCGBP, COL4A5, MACROD2, CACNG6, COLQ, KCNC1, ABI3BP, TRADD, SULT1C2, SLC45A1, IRF2, CD33, CCDC73, COL4A4, PLAAT4, ZHX2, DHX58, PCDHA1, LAPTM5, JAK2, VLDLR, ZNF185, ANG, LHX8, NES, C11orf86, SOBP, LRRC4B, GMPR, SMARCA2, CHST3, TCF7L1, C4BPA, CLDN9, SOX7, TBX1, ANKRD45, SLAMF7, MSX1, IFIT2, HOMER2, SH3GL2, ZFR2, PTH1R, TBC1D2, AGTR1, C3, ATF3, VIL1, FGD2, INSYN2B, RAB42, GLT8D2, DRD1, BIN2, IFI27, MSX2, DLG3, TLR4, SPATA32, UGT2B7, HAND2, TMEM132B, NDST3, HCAR1, DIRAS3, CSTA, GPR45, ADD3, GSDMC, SCGN, TERT, USP18, PMFBP1, PDCD1LG2, TWIST1, CATSPERE, STARD4, SP110, FES, MFAP5, SLC13A5, CADM2, CP, HS3ST6, PAG1, MDH1B, CCDC198, PELI2, SPSB4, SLC26A9, NCF2, GABPB2, NOS1, RASGRP3, CALB2, GATA3, RAP1GAP, DACT2, UGT2A3, ZFHX2, PDGFRL, MDK, UNC5D, PLEKHB1, ABCA10, IL12B, FXYD2, DDO, TNIK, RASSF5, WNT2, SLC16A14, TEK, CPQ, BBC3, SLC16A7, CHST1, TNNT1, OLR1, RAB30, PATL2, ATL1, ARRB2, UBE2QL1, SIX3, FGB, NKX2-8, SGPP2, PRIMA1, TENM2, TSPAN18, ACTBL2, ABCA8, P2RX5, GPR141, FBXO6, HSPB8, ANK1, ST3GAL1, PRKCH, TMEM184A, ASIC2, SST, PDGFRA, CASP1, SP5, LYZ, OLFML2B, GBP2, PLBD1, STYK1, FHIP1A, SH2D1B, MTURN, CDH22, ICAM1, KCNK15, A4GNT, TMEM37, SERINC2, ZFYVE26, IGFBP5, CD7, KRT15, HMGCLL1, KCNG1, LAMP3, NFE2L3, VWA5A, SLC7A8, ASCL2, ZBP1, ARHGDIG, SORBS1, GNA14, CNRIP1, KLHDC7B, NMUR2, PABIR3, HOXB5, PIANP, ZNF516, MAP1LC3C, ZDHHC11B, EPSTI1, TRIM5, CACNA1I, CATSPERB, MUC13, PCDH17, HTR1F, HS3ST3B1, SERPINB12, CNP, ADGRD1, C6, INHA, MX2, VSTM4, TPPP, COL26A1, LIMA1, SLC8A3, ST6GAL2, B4GALNT2, PRDM16, DAPP1, CCDC85A, MYO1D, MGAT4A, ADAMTS6, LZTS3, TMPRSS3, AREG, NRXN3, ZNF382, DENND2A, UTP14C, DNAJC12, CT45A10, HEY2, DENND5A, B3GALNT1, RHCG, IL1RN, MPZL2, KCNV1, KCNK6, CD40, ZNF117, SBK2, NYAP1, TP53I11, CACNG7, ADAMTS9, CREB5, SUSD3, ARMCX1, PARP14, IRAK3, FBLN7, GSTT2B, RSAD2, HAPLN3, STING1, CEACAM5, CEACAM6, CHRNA9, TMEM158, RILP, JAG2, CDH16, SLC2A12, KLF2, CDH7, KLF17, DDC, GIMAP2, CYGB, TUBB8, PLEKHA4, STON1, PTX3, BSPRY, MAJIN, CFD, CRACR2A, PTGIR, ITGB8, ITIH2, GREM2, TPBGL, KCNQ1, SPDEF, SERPINC1, IL12RB1, PPP1R3C, TRIM21, APOBEC3G, DIRAS2, PGM5, SPON2, NAALADL2, PKDCC, UBASH3A, ZNF260, FRRS1L, CTNND2, PRDX2, C6orf118, EPHA5, KIF1A
Column: mbio.02623-23-s0006.xlsx-DEG_IFNL_IFNAR_vs_IFNB_IFNLR-Name

Paper: PMC11005406 (part 1 of 2)
